Gene lists read by software from the paper's tables and supplementary files (Rummagene). Names were converted to human gene symbols, whatever the organism studied; row order is not kept.

Genes (12): UNC13D, SH2D1A, NLRC4, ITK, STXBP2, RAB27A, LYST, AP3B1, MAGT1, XIAP, PRF1, CD70
Column: 41525_2026_605_MOESM2_ESM.xlsx-Supplementary_Data_1-Unnamed_6

Genes (38): NCF1, SLC7A7, ITK, ADA, IL2RG, GATA2, UNC13D, MADD, RAB27A, STAT1, LYST, ATM, CYBB, AP3B1, PIK3CD, SH2D1A, HMOX1, MAGT1, NLRC4, XIAP, CD70, TNFRSF1A, NBAS, DOCK2, IFNGR1, SBDS, PRF1, STXBP2, IKBKG, WAS, LRBA, MEFV, NCKAP1L, ORAI1, FAAP24, FAS, STX11, STAT3
Column: 41525_2026_605_MOESM2_ESM.xlsx-Supplementary_Data_3-Unnamed_8

Genes (38): PRF1, TP53, SDHD, HTT, ATXN3, TCHH, MUC22, XIAP, VCX3A, MAGT1, FLNC, SHANK3, MAGEC1, MUC16, ATAT1, SPAST, MUC4, AR, GOLGA6L2, CDC27, HNRNPK, AHNAK2, USH1C, LIAT1, PKD1, SREBF1, HRCT1, IGFN1, ARID1A, SH2D1A, DDX3X, SLC6A8, PAFAH1B1, VCX3B, UNC13D, IKBKG, SYNGAP1, KRT10
Column: 41525_2026_605_MOESM2_ESM.xlsx-Supplementary_Data_4-Supplementary_Data_4_38_significantly_different_genes_identified_by_weighted_burden_analysis_of_rare_variants

Genes (45): TCHH, RP1L1, MAML3, BTBD2, SREBF1, MLLT3, BRCA1, IKBKG, GOLGA6L2, NPIPB11, ATXN3, TTN, HTT, KCNN3, DNAH9, MYH3, EP400, GP1BA, EPPK1, ATXN2, PRF1, UNC13D, ARID1A, NCOR2, ATN1, KRT10, HRCT1, XIAP, ZFHX3, THAP11, IRF2BPL, ATAT1, RPL14, SH2D1A, MSH6, SRP68, UBXN11, VPS13B, MYO1A, DDX3X, ENTPD2, ATXN1, CD93, TBP, ARID2
Column: 41525_2026_605_MOESM2_ESM.xlsx-Supplementary_Data_5-Unnamed_2

Genes (7): ANKRD36C, ANKRD36B, TIMM23, BCLAF1, UNC13D, SLC35G6, ANKRD36
Column: 41525_2026_605_MOESM2_ESM.xlsx-Supplementary_Data_10-Unnamed_9

Paper: PMC13809623
